Paper: PMC12955693
Source: Rummagene, which extracts columns of genes from supplementary tables. Genes are given as human symbols even where the study used another organism, and not in the table's order.

Column: v1.xml-Table_1-Unnamed_0
Genes (39): PRDX6, PLEC, CCNF, CHMP2B, TYROBP, SQSTM1, ATXN2, SETX, SYNGAP1, GRN, SMOC1, GLE1, SOD1, TBK1, PFN1, MATR3, PRDX1, TIA1, SYT1, VCP, SPAST, SLC25A11, VAPB, MSN, ANXA11, OPTN, TUBA4A, FIG4, GSN, ALS2, SPG11, UBQLN2, FUS, SIGMAR1, CHCHD10, VGF, NEK1, DNM1, ANG
